Paper: PMC11697020
Gene lists read by software from the paper's tables and supplementary files (Rummagene). Names were converted to human gene symbols, whatever the organism studied; row order is not kept.

Column: 41467_2024_55567_MOESM1_ESM.pdf-12-RGMB
Genes (7): GDF15, HELLS, MCM6, MKI67, PCNA, SMOC2, TOP2A

Column: 41467_2024_55567_MOESM1_ESM.pdf-17-HES1Paneth
Genes (40): ALDOB, ANXA13, APOA4, ASCL2, AVIL, CADPS, CHGA, CHGB, CLCA1, CYP3A4, DEFA5, DEFA6, DLL1, DLL4, FABP1, FABP2, FGFBP1, HES6, ID2, KLF4, LGR5, LYZ, MUC2, NEUROD1, NEUROG3, PCNA, PRSS2, RBP2, REG3A, REG4, SCD, SCG2, SEC24D, SLC4A7, SLC5A1, SMOC2, SOX4, SPINK4, SST, TFF3
